Gene lists read by software from the paper's tables and supplementary files (Rummagene). Names were converted to human gene symbols, whatever the organism studied; row order is not kept.

Genes (12): SLC25A39, SLC25A17, CCNB2, BRCA2, SLC25A19, CDK2, BRCA1, SLC25A1, CCNB1, SLC25A32, SLC25A22, RAD51
Column: 41420_2025_2653_MOESM1_ESM.docx-0-A

Paper: PMC12314050
